Paper: PMC4706119
Gene lists read by software from the paper's tables and supplementary files (Rummagene). Names were converted to human gene symbols, whatever the organism studied; row order is not kept.

Column: ott-9-131.nxml--Fusion_partners_for
Genes (7): CD74, EZR, GOPC, LRIG3, SDC4, SLC34A2, TPM3
